Paper: PMC4304609
Source: Rummagene, which extracts columns of genes from supplementary tables. Genes are given as human symbols even where the study used another organism, and not in the table's order.

Column: 12985_2014_218_MOESM1_ESM.docx-0-Gene_symbol
Genes (89): ACTB, APC, AXIN1, B2M, BCL9, BTRC, CCN4, CCND1, CCND2, CCND3, CSNK1A1, CSNK1D, CSNK1G1, CSNK2A1, CTBP1, CTBP2, CTNNB1, CTNNBIP1, CXXC4, DAAM1, DIXDC1, DKK1, DVL1, DVL2, EP300, FBXW11, FBXW2, FBXW4, FGF4, FOSL1, FOXN1, FRAT1, FRZB, FSHB, FZD1, FZD2, FZD3, FZD4, FZD5, FZD6, FZD7, FZD8, GAPDH, GSK3A, GSK3B, HPRT1, JUN, KREMEN1, LEF1, LRP5, LRP6, MYC, NHERF1, NKD1, NLK, PITX2, PORCN, PPP2CA, PPP2R1A, PYGO1, RHOU, RPL13A, SENP2, SFRP1, SFRP4, SOX17, TBXT, TCF7, TCF7L1, TLE1, TLE2, TLE5, WIF1, WNT1, WNT10A, WNT11, WNT16, WNT2, WNT2B, WNT3, WNT3A, WNT4, WNT5A, WNT5B, WNT6, WNT7A, WNT7B, WNT8A, WNT9A
